Paper: PMC4294341
Gene lists read by software from the paper's tables and supplementary files (Rummagene). Names were converted to human gene symbols, whatever the organism studied; row order is not kept.

Column: oncotarget-05-11017.nxml--Gene
Caption: the lowest CV across all four timepoints in normal tissue are listed in Table **3**  The 10 probe sets (9 genes) with the lowest coefficient of variation (CV) across all four timepoints (presurgery and 10, 20, and 45 minutes after resection) in normal colon tissue are shown above the dotted line, and 20 well-known housekeeping genes (HKG) with their CV and their rank when sorted for CV are shown below the dotted lineGeneLOC729121DDA1EEF1A10.00021194FXR2APBB1ASMTLDKFZP547L112TLK2PIGSRPL13ARPS18GUSBACTBSF3A1GAPDHSDHATBPHMBSHPRT1MRPL12C2orf29UBCPPIAZNF131SUZ12TFRCB2MTUBB2B
Genes (13): SLC2A3, ATF3, TM4SF1, CXCL8, CCNL1, SOCS3, MGP, PELI1, RGS1, MAFF, EMP1, CLDN11, CCN2

Column: oncotarget-05-11017.nxml--Unnamed_1
Genes (26): RPS18, UBC, B2M, TFRC, TLK2, TBP, RPL13A, SDHA, SF3A1, APBB1, HMBS, SUZ12, TUBB2B, FXR2, PPIA, ZBTB35, GAPDH, MRPL12, CNOT11, ACTB, GUSB, EEF1A1, DDA1, HPRT1, ASMTL, PIGS
